Paper: PMC7603558
Gene lists read by software from the paper's tables and supplementary files (Rummagene). Names were converted to human gene symbols, whatever the organism studied; row order is not kept.

Column: BMRI2020-8965459.nxml--Major_targets
Genes (5): WNT4 EPO BCL2 NFKB1 ANXA1
